Paper: PMC9130564
Gene lists read by software from the paper's tables and supplementary files (Rummagene). Names were converted to human gene symbols, whatever the organism studied; row order is not kept.

Column: ECE3-12-e8957-s001.docx-2-Unnamed_0
Caption: positions are generally not saturated, except for the transition of 3rd codon positions (Figure **S1**)  Supplementary Material  Click here for additional data file
Genes (12): MT-CO1, MT-CO3, MT-ND4L, MT-ND2, MT-ND3, MT-ND6, MT-ATP8, MT-ND1, MT-CO2, MT-ND4, MT-ND5, MT-ATP6
